Paper: PMC8435528
Source: Rummagene, which extracts columns of genes from supplementary tables. Genes are given as human symbols even where the study used another organism, and not in the table's order.

Column: JEV2-10-e12145-s008.xlsx-Sheet1-PG_Genes
Caption: total of 392 protein groups in either SEC‐EVs or UC‐EVs (Figure 8(a), Supplementary Table **S1**  Supporting information  Click here for additional data file
Genes (290): A1BG A2M ABI3BP ACAN ACTB ADAMTS13 ADGRF5 ADIPOQ AFM AGT AHSG ALB ALDH16A1 AMBP ANGPTL6 ANPEP APCS APLP1 APOA1 APOA2 APOA4 APOA5 APOB APOC1 APOC2 APOC3 APOC4 APOD APOE APOF APOH APOL1 APOM APP ATRN AZGP1 B2M BCHE BMP1 BTD C1QA C1QB C1QC C1QTNF3 C1R C1RL C1S C1orf56 C2 C3 C4A C4B C4BPA C4BPB C5 C6 C7 C8A C8B C8G C9 CAMP CAT CD14 CD44 CD5L CD81 CD82 CDH5 CELA3A CES1 CETP CFB CFH CFHR2 CFHR5 CFI CFP CLEC3B CLTC CLU COL1A2 COL6A1 COL6A2 COL6A3 COLEC10 COLEC11 COMP CP CPN1 CPN2 CRTAC1 CTSD DBH DCD DERA DMBT1 DPP4 ECM1 EFEMP1 ERN1 EXTL2 F11 F12 F13A1 F13B F2 F5 F8 F9 FBLN1 FBN1 FCGBP FCMR FCN1 FCN2 FCN3 FERMT3 FGA FGB FGFBP2 FGG FN1 FTL GALC GANAB GC GNAI2 GP1BA GPLD1 GPX3 GSN H4C1 HABP2 HBA1 HBB HBD HBG1 HEG1 HGFAC HLA-A HLA-B HMCN1 HP HPR HPX HRG HSPA5 HSPA8 HSPG2 IGFALS IGLL1 ITGA2B ITGA6 ITGB3 ITIH1 ITIH2 ITIH3 ITIH4 ITM2B JCHAIN KLKB1 KNG1 KRT1 KRT10 KRT14 KRT2 KRT4 KRT5 KRT77 KRT9 LAMA2 LAMB1 LAMC1 LBP LCAT LGALS3BP LIMS1 LOC102724971 LPA LPL LRG1 LRP1 LTBP1 LUM LYZ MAN1A1 MAN2A1 MARCO MASP1 MASP2 MBL2 MDN1 MMRN1 MSN MST1 MUC1 NID1 NOTCH3 OIT3 OLFM1 ORM1 ORM2 P4HB PARVB PCSK9 PCYOX1 PF4 PF4V1 PFN1 PGLYRP2 PIGR PLA2G7 PLG PLTP PLXDC2 PODXL PON1 PON3 PPIA PRDX2 PRG4 PROS1 PRSS1 PRSS3 PSMA1 PSMA3 PSMA5 PSMA6 PSMA7 PSMB1 PSMB2 PSMB3 PSMB4 PSMB5 PZP QSOX1 RAB27B RAP1B RBP4 RELN S100A9 SAA1 SAA2 SAA4 SDCBP SELENOP SELL SERPINA1 SERPINA10 SERPINA3 SERPINA4 SERPINA5 SERPINA6 SERPINA7 SERPINC1 SERPIND1 SERPINF1 SERPINF2 SERPING1 SHBG SLC1A5 SLC2A1 SLC44A2 SLC4A1 SPARCL1 SPP2 SRGN SSC5D STOM SVEP1 TF TFPI TFRC TGFBI THBS1 THBS4 TLN1 TNC TNXB TSPAN9 TTR TXNDC5 UGP2 VCAN VCL VTN VWF YWHAG YWHAZ
